Paper: PMC7847034
Gene lists read by software from the paper's tables and supplementary files (Rummagene). Names were converted to human gene symbols, whatever the organism studied; row order is not kept.

Column: 40246_2021_307_MOESM1_ESM.docx-0-Gene
Caption: To further investigate the associations between **1**  Additional file 1: Supplementary Table 1. Replication analysis for the association between risk SNPs and AD. Supplementary Table 2. Replication analysis for the blood eQTL results in the GTEx database. Supplementary Table 3. Replication analysis for the brain eQTL results in the PsychENCODE database
Genes (9): APH1B, B4GALT3, BIN1, CASS4, CD33, CR1, HLA-DRA, NDUFS2, SLC24A4

Column: 40246_2021_307_MOESM1_ESM.docx-1-Gene
Genes (6): BIN1, HLA-DQA2, HLA-DQB1, HLA-DQB2, HLA-DRB1, TAS2R60

Column: 40246_2021_307_MOESM1_ESM.docx-2-Gene
Genes (5): CASS4, CR1, NUP88, PVRIG, ZNF232

Column: 40246_2021_Article_307.nxml--Gene
Caption: 23048; n represent the number of tests across blood and brain SMR analysis; Fig. **1**  Integrative analysis of GWAS and eQTL identified risk genes of ADB4GALT3NDUFS2BIN1HLA-DRACASTOR3EPHA1-AS1SLC24A4RIN3APH1BAC012146.7ZNF232SIGLEC22PCD33CASS4RPL39PCR1
Genes (11): APH1B, B4GALT3, BIN1, CASS4, CD33, CR1, HLA-DRA, NDUFS2, RIN3, SLC24A4, ZNF232
